Paper: PMC12023538 (part 1 of 3)
Gene lists read by software from the paper's tables and supplementary files (Rummagene). Names were converted to human gene symbols, whatever the organism studied; row order is not kept.

Column: 12974_2025_3433_MOESM13_ESM.xlsx-S2-Supplementary_Table_2
Genes (37): GRIK2, NRCAM, MT-ND4, RHOBTB3, ACSL3, TRIO, FABP7, HIVEP3, CPNE4, ADGRV1, MT-CO1, MT-CO3, CFI, FRYL, IGFBP2, PCCA, MOXD1, GRIN2B, ZEB1, NTN1, CSMD2, PSD3, VIM, SPP1, PLS3, MT-ATP6, MT-CYB, METRN, MT-ND2, NOVA1, AUTS2, MT-ND3, MT-CO2, CALN1, STK32B, MT-ND5, ROBO2

Column: 12974_2025_3433_MOESM13_ESM.xlsx-S3-Supplementary_Table_3
Genes (263): FNBP1, NDUFA1, LSS, COG7, OPHN1, KLHL2, SLC6A11, RGS7, CAMSAP3, PDE5A, ADGRB3, WWC1, SNCAIP, TMOD2, SGCD, LPAR1, LRRC3B, BMP7, AHRR, NEFL, GABRB1, PLD5, SASH1, REEP1, PLCH1, TOX, GOLGA8A, RMC1, GABBR2, MAST4, AQP4, CCDC196, PXDN, PCDH17, NPHP4, TFPI, PNPLA3, PCDH7, SPON1, VAT1L, LAMA4, CTNNA2, FGFR3, DCC, MAP2, SALL3, EFCAB6, MAGOH, FAM227A, CPEB4, PHACTR1, DNAH14, GRIK1, NEO1, KCNN3, MSMO1, EZR, GREB1L, HIVEP2, CPT1A, SLC26A5, FBXL13, CACNA1C, GPHN, C1QL4, PRDM16, RPE65, GOLGA8B, MVD, GTF2H1, TBL1X, ZNF133, AP3B2, SSBP2, TTLL5, VWA8, NPAS2, SH2B2, KCNIP1, SFMBT1, ZMAT1, STS, ENTREP1, SLC15A2, ZNF846, TAF7, TC2N, RAB38, KCNH8, LPAR2, ATP2B2, GNAO1, B3GLCT, HMGCS1, EDIL3, AR, POU6F2, THSD4, SLCO6A1, MLH3, PDE10A, PACRG, STUM, FAM185A, BACH2, ST8SIA2, SLC6A1, VCAM1, SLC35F4, ALCAM, PITPNC1, LMO3, NCAM1, RNLS, MAPK8IP1, RNF213, FRY, OSBPL1A, SLC25A18, MDGA2, STMN2, ZNF248, RPS6KA6, DOCK10, SIN3B, C2orf72, UBASH3B, CPLX1, TMEM178B, SLC7A11, IFT43, PTEN, CACHD1, COL1A2, FADS1, NRG3, PARD3B, PLPPR5, KIRREL3, LDB2, SLC44A1, RBMS3, KIAA0825, OSBPL6, FUT9, PFN2, ADGRG6, RORA, CCDC198, NBEA, LIMCH1, HSD17B12, KIF1B, RALGPS2, L3MBTL4, HS6ST2, PTCH1, BBOX1, MGST1, SLCO1A2, KIAA1549L, PKIB, MMD2, KCNK10, CTNND2, AFF3, GSAP, NTM, ADCY2, SLIT1, GRAMD1B, IL1RAPL2, DOCK2, NEK11, CHRM2, CSMD3, NTRK2, FBXL3, SORT1, DTNA, TRPM3, LRRN2, NRXN1, AGBL4, SLC9A9, TLE4, CMTM4, ELMO1, CNTN3, PLXDC2, GRM3, SLC1A4, IQGAP2, NTRK3, CDH1, MEGF10, CSPG5, AGBL3, TAOK3, ABCC9, FGFR2, GLUD1, STPG2, GPC5, GARNL3, PSMD5, FAM89A, ACSL6, HYDIN, LIPG, PCDH9, SGIP1, CSGALNACT1, CPQ, DNER, GRID2, ARHGEF4, ZC3H6, SH3GL2, GLS2, PI15, TMTC2, COMT, SCRN3, BCL2, ANKRD6, LRP8, NALF1, TAFA1, CAMK2G, CAT, TSC22D1, GDAP1, VPS26A, RIC3, TSBP1, LRIG1, HAS2, KCNN2, CPNE5, EEPD1, CADM1, STON2, ZNF521, LYRM2, NCKAP5, RASSF4, LSAMP, CST3, KAT2B, WDR41, DIAPH2, PDE1C, GRHPR, ANOS1, GPM6A, PDE1A, MAPT, RBM8A, FBLN5, FBXO22, DGKI, EAF2

Column: 12974_2025_3433_MOESM13_ESM.xlsx-S6-Supplementary_Table_6
Genes (156): COL27A1, CAMK2D, ZFAND3, PLEKHA5, TGFBI, STK32A, NAV2, PROM1, CLU, DDX5, ABCC3, RUBCNL, DOK5, ZHX3, AMZ1, PFKFB3, STARD13, FGF1, CYBA, SHISA9, COL5A3, TYROBP, FTL, SYNJ2, ARB2A, ABCA1, PSD3, BCAR3, SEMA3A, LIMK1, SPP1, TMOD1, EYS, CTNND2, SYT14, NPC2, P3H2, SLIT2, COL8A1, CST3, PLXND1, GAREM1, CPNE4, CCN1, TTC19, DLG1, DPP7, RBPMS, ANK2, KIF26B, FAM184B, OLFM2, SEZ6, TRMT1, GALNT17, ITGB5, RNF215, PITPNM2, NMNAT3, BHLHE41, ADAM12, TMEM132B, BICD1, NPAS3, ITGB3, ARHGAP10, C1QC, AR, TNFRSF12A, LAPTM5, EFTUD2, UPP1, MYOF, PCCA, EMP1, LRP1B, PDLIM7, ELK3, PACSIN2, ADGRL3, RHBDL2, LTBP1, S100A4, COL1A1, GRAMD2B, WLS, AGAP1, FHIT, PTCD1, MSRB3, CTSZ, PMEPA1, RGS7, CSRP2, LDLRAD4, KCNMB2, C1QA, HIGD1B, DDAH1, SLC5A9, HS3ST3A1, ITGAV, APOC1, A2M, TLR4, CPEB4, RARB, DENND2A, LHFPL6, CD63, PTPRJ, OAF, ITPRID1, RBMS1, LYST, TANC2, TENM4, RAPH1, PPP3CA, APOE, KCNMA1, RIPOR2, SLC9A7, FAM135B, ALOX5AP, ADAM19, LHFPL2, ACSL3, LMCD1, S100A11, PDE1C, CD74, C1QB, IGSF10, JAM2, CTSD, JMJD1C, SLC3A1, FCER1G, PPP1R12A, EPHB2, BCL2L14, PRICKLE2, PREX2, HIVEP3, DNM1, LRP1, EFNA5, CD99, DTNA, PHACTR2, LDLRAD3, NAALADL2, KCNU1, GRIA1, P2RY14

Column: 12974_2025_3433_MOESM13_ESM.xlsx-S7-Supplementary_Table_7
Genes (140): PTMA, PARK7, MLLT11, KIRREL3, TMSB10, TMTC2, HMGB1, IL1RAPL1, HSP90AA1, NDN, ATP10B, CDHR3, NRN1, DYNLRB1, SCG2, OPCML, CNTNAP2, SLC30A10, MARCKSL1, EPB41L3, TXN, HSP90AB1, TUBB3, ASTN1, BEX5, DMD, LHFPL3, SREBF2, SEZ6L2, ROBO2, PRXL2A, SQLE, ADD2, TUBA1B, STMN2, CD24, CACNG5, CYP51A1, OXR1, TCEAL2, TPST1, PKIA, MARCKS, CHGB, NDUFAF4, PROX1, H3-3A, NSG2, BEX2, IDI1, VSTM2L, SOX11, SDK1, CALM3, LONRF1, DPP6, SLC1A3, STC1, TUBA1A, ANK3, NRG3, ELL2, VEGFA, NEFL, TUBB, NICOL1, STMN1, BASP1, NELL2, SRP14, ATP5IF1, CADM2, EP300, ATP1A3, SCG5, IDH1, FABP7, YWHAH, CDH13, NRXN1, BNIP3, UCHL1, NRG1, NNAT, NAMPT, PTPRT, PEG10, GRIN2B, RTN1, GNAS, LRFN5, NDUFC2, PAX3, CITED1, ROBO1, EDIL3, GNG3, TUBB2A, DHCR24, MIF, SLIT1, CALM1, NCALD, COX7A2, LUZP2, RALYL, JPT1, LY6H, DGKB, TUBB2B, BEX1, GAP43, CALM2, DPP10, SCOC, GRID2, HMGCS1, PEBP1, CSMD2, INA, NRXN3, ELMOD1, NSG1, CNTN1, GRIA4, CALY, NKD1, SCG3, MSMO1, PTMS, BEX3, ZIC1, ACAT2, LMNB1, ZNF536, TLE1, CDKN2D, PSMA4, UBB, SEZ6L

Column: 12974_2025_3433_MOESM13_ESM.xlsx-S10-gene
Genes (433): GRK3, SHISA9, ITGB4, MYO10, LAPTM4B, SERPINE2, MRC2, STUM, ME1, ALDH1L2, LIFR, GRIN2A, GLRX, SLC1A4, EPHB1, ADAMTS3, PI15, LRRTM3, SPP1, MAML2, NRIP1, GRIK2, LRP1B, LRRTM4, LDAH, DPY19L2, STK32B, DST, FGF14, PLPPR5, GFAP, BNC2, GLUD1, WSB1, TAOK3, ZNF704, FRMD4A, TUBE1, GPC5, RYR3, GPR137C, LRP2, PROM1, GREB1L, COL5A2, GARNL3, SORBS2, CC2D2B, CDH12, BMP7, PROS1, SMAD1, CLASP2, SPON1, LAMA1, MDGA2, STAU2, PCDH7, PACRG, DAAM2, GRIA2, ADCY8, CRB1, NADK2, PARD3B, NLGN4X, PCDH9, FGFR2, SGIP1, NRG3, TMEM65, SULF1, SORCS2, PSAT1, SLC35F4, ATP2B2, MED12L, COL4A1, ELP4, ZNF518A, SLC30A10, PEG10, SASH1, PTPRD, PSAP, PDE10A, CD44, CAMK2G, TMEM178B, REPS1, SRGAP3, EYA2, TUBA1A, TENT5A, ACSL3, MMP16, SLC7A11, CD63, CACHD1, NTRK3, ANKFN1, TMTC2, ADAM12, NCKAP5, PLD5, GPHN, TBL1X, RFTN2, ACHE, NCALD, OSMR, MTHFD2, FAM13A, MAP2, RSPH3, SSBP2, TMX4, DPY19L1, LAMA4, DGKI, PDE3A, VEPH1, IFI16, NCAM1, CDH4, METRN, NTNG1, MAP3K8, FRY, ADCY2, WDR17, PTPRM, ARHGEF3, GLI2, STK32A, LIMCH1, SORBS1, AHCYL2, FRYL, ADORA2B, ACAD10, NAV3, PCYT1B, KCNQ5, CECR2, RUNX1, CNKSR2, ZCCHC4, SCD, OXR1, NRCAM, ANXA2, SERPINA3, RBMS3, RHOBTB3, C1orf21, SZT2, GNAO1, CELF2, RBMS1, DTNB, POSTN, PLPP4, DLGAP2, MT-ND5, NKAIN3, DPF3, SEZ6L, CTNND2, ENOX1, MEGF10, FMN2, NAV2, LRIG1, GRAMD1B, VMP1, GAP43, ANKRD6, MTHFD2L, SLC4A4, GRM3, SHC3, KCNN2, ARHGEF4, AQP4, PRUNE2, PPARGC1A, SNCAIP, APCDD1, SLC25A18, XKR6, CAPN5, MT-ATP6, EEPD1, IL1RAPL1, HIVEP3, KCNU1, TYW1, CD99, FAM13C, SPIRE1, CSMD3, HS3ST4, NTRK2, ACSL6, SLC1A3, NRXN1, ACSBG1, TENM4, PGM2L1, CCL2, UBR3, CLU, TRIM9, KIAA1549L, RAB3IP, VCL, SLIT1, GPR82, DPYD, CPLX1, KIRREL3, NXN, LHFPL3, SLC6A6, RNF216, SPOCK1, MXRA5, BCL2, AGBL1, CREB5, MT-CO3, CAMK4, SLC6A1, PAG1, NTM, TK2, PPM1L, CHI3L1, CPNE5, ATP6AP2, APC, PREX1, SLC1A2, CCDC198, FOXP2, ETFDH, MEIS1, HAP1, ZNF521, PDE1A, LMO1, IGSF9B, HDAC9, RNF144A, MSI2, SYN2, SETBP1, UNC80, MT-CYB, PRKN, BLM, ERCC8, GPM6A, NOVA1, ACTN1, OSBPL1A, TNFRSF19, DRC11, GPM6B, ABCC3, TSHZ2, DOCK3, FBN2, ITGA4, RABGAP1L, NIM1K, QKI, KAT2B, GULP1, TGFBR2, MT-ND2, MT-ND6, SGSM1, VIM, MAN1C1, TENM2, HDAC4, TTLL7, LDB2, STON2, WWTR1, RNF130, DGKB, TOX, ARAP2, NAMPT, IGSF11, NTN1, ARHGEF10, CACNA2D1, EDNRB, HES5, KIF21A, ADGRB3, NHSL1, GABBR2, KCNK10, TENM1, KCNJ6, KCND2, CADM2, FAT3, SUSD4, ETV1, PLS3, CADPS, AR, LZTS1, HS6ST2, MPPED2, CHL1, TNRC6A, MT-CO1, LRAT, FIGN, SEPTIN11, SEMA6A, CDKL5, CTNNA3, BOD1L1, AFF2, SNX10, PPP1R9A, ZFP64, GLI3, IGFBP5, IL6ST, PMEPA1, MT-ND4L, ASB18, HSP90B1, ACTG1, IL3RA, MT-ND1, DOK5, OSBPL6, FUT9, C3orf70, RASAL2, ANKRD36, PTCH2, CNTN3, ERBB4, MAP2K6, RTL1, AMPH, DTNA, ZNF536, ADD3, PRR5L, CFI, GALNT17, TTN, MKX, TAFA1, SERPINB6, KCNH8, THSD7A, CORO2B, IMMP2L, PHYHIPL, ATP1A2, STK39, TLE4, LRRN2, FABP5, LUC7L3, RBP1, STK33, ADAMTS6, CASK, TPST1, MAP1B, KIF1B, VGLL4, B4GALT5, MARK1, ASB3, NEO1, NDRG4, NBEA, TBC1D5, VAT1L, TANC1, B2M, LSAMP, STMN4, MT-ND4, OGT, FZD3, PDPN, IGFBP2, CDH20, SOX6, ANKRD10, PDIA5, ADAM9, CPEB4, SORL1, PHLPP1, FGFR1, MT-ND3, SNTB1, ITPRID1, PDZRN3, HES4, LRRC4C, CDC42BPA, BCL2L14, WDR33, MT-CO2, COL1A1, TCERG1L, MMD2, MERTK, ZNF608, EPB41L3, ANKS1B, PTPRN2, RIC3, ABTB3, PLAGL1

Column: 12974_2025_3433_MOESM13_ESM.xlsx-S11-gene
Genes (250): SPOUT1, TC2N, EIF2AK3, NPY, NCAM2, CAP2, TASP1, TPST1, WNT5B, NAV2, IQGAP2, DHRS3, TMTC2, FTL, NR4A1, NCOR2, DRC7, PITPNM2, CHRM3, SNPH, KIAA1958, OSMR, GDAP1, DPYSL5, CNR1, ATPSCKMT, LRRC7, CKB, CLU, PLPPR5, PLET1, FRMD5, PLPPR4, NTRK2, GOLGA8A, TUBB3, BCL2, ADGRB3, NPAS2, SAT1, PPARGC1A, S100PBP, CYP2R1, SLC16A7, RBP1, GALNT10, FHIP1A, ZSWIM6, MBD6, NIBAN1, RGS6, LTBP3, OGT, DUSP10, TPP1, IGSF9B, PRR16, NDUFAF4, PCSK1N, SESN2, PI15, N4BP2L2, GFAP, DENND2A, RUBCNL, FBLN5, SULF1, GABRB1, RBMS1, OXR1, SLC7A1, TNIK, PITPNC1, COTL1, SLC3A2, TTC3, NECTIN3, SKIC3, RFX4, ARHGEF2, GRIA2, GABBR2, ZEB1, ADAMTS12, MAML3, HNRNPH1, CPNE4, APOC1, MTNR1B, NCKAP5, LYST, VLDLR, ADAMTS3, SLC38A1, ITPRID1, TNRC6A, METRN, OCLN, NRG3, MAP3K4, EBF1, EPM2AIP1, LIMCH1, RNF103, FMN2, CNTNAP4, KIAA1549L, SNCAIP, MYEF2, LRRC4C, EPHA6, EPRS1, ARHGEF4, AGAP1, ESF1, LRRTM4, LRP1, MID1, LARS1, NDUFA5, DPF3, CADM2, NARS1, CLIP1, SLC7A11, HS6ST3, MTX3, ARHGEF3, PABPC1L, BCL10, SORBS1, DPP6, PSAT1, APOE, IGFBP2, ANGPTL4, PMEPA1, B2M, CFI, TMEM132B, FRMD4A, TMEM65, ZNF248, GARNL3, SLC9C1, BMPR2, FSBP, ZC2HC1A, PLCG2, ACSL3, SLC35D1, NALF1, NMB, PCDH10, TEX2, KIF1B, MRC2, TRIM9, CD44, GPM6B, ANKRD18A, C6orf141, LTBP1, LAPTM4B, S100A4, EIF2S3, PPP2R2B, NRXN1, NOVA1, NAIP, SHTN1, TANC2, ADAM19, TMEM267, RARB, AARS1, NOPCHAP1, TENT5A, SHMT2, CD99, PDE8A, ABHD18, RRAGD, PHGDH, PBX1, UCKL1, WDR17, NBEA, EPHB2, TENM4, IL1RAPL2, PROM1, GLG1, VPS13C, S100A11, CNKSR2, PCDH9, HIVEP3, ATXN2L, HMCN2, ERMARD, TUBE1, GNAO1, RPS4X, SLC25A18, PRP4K, ALOX5AP, C6orf136, STUM, TMEFF1, TACC2, RIC3, LRIF1, TSEN15, SLC1A4, SLC1A2, FARP1, L3MBTL3, PARM1, GALNT17, XPOT, ANGPTL1, PSD3, MDM4, SAMD12, FAM171B, MTHFD2, ANOS1, EDIL3, GYG2, GP6, GMEB1, DNAJC10, CABLES2, OLFM2, KAZN, STARD13, GOLGA8B, ID4, HES4, SPP1, PDE4B, PSPH, SLIT1, NRG1, FRMPD3, LUZP2, SUGCT, ABCE1, KCNH8

Column: 12974_2025_3433_MOESM13_ESM.xlsx-S12-Supplementary_Table_12
Genes (533): CYBA, RBP1, DCDC2C, DAPP1, ANKRD11, TRMT112, MAP1LC3B, RASSF3, TPRX1, TGM5, RPL24, RGS21, JAM2, NAPA, SULT2B1, ALLC, NLRC4, RUNX3, CDCP1, S100A4, PYCARD, OR2AT4, CDKN2AIP, FOXA3, LY96, ATP6V1G1, MS4A7, VSIG4, ABHD3, CD68, NCKAP1L, SYF2, CLEC5A, IFITM3, DNAH12, PEAK3, RPL30, HORMAD2, PLAAT4, SGTA, KLRC3, PRKCH, GLIPR1L2, MILR1, CTSD, COLEC11, DDX18, RPL41, UQCC4, CYBB, MGARP, CCDC73, N4BP2L2, DEPDC4, TRIM28, LAPTM5, G0S2, ACTL6A, LCK, MFAP1, GADD45B, SURF6, SHMT2, RPL4, RNASE1, SLA2, ACP5, RPL13, COL6A6, PCSK5, RPS18, SLC3A2, HNRNPH3, CFAP68, CKS2, RPS24, GDA, CCL4, DDIT3, RPL11, KCNMB2, GRAMD2B, FPR1, TGM6, RPS27, TGM7, IQUB, JUN, CD63, CHIA, COL14A1, RPL9, TP53, SELP, FCGRT, ITGB5, JUND, SPI1, FLVCR2, BUD31, SLC25A18, MOCOS, MGAM, BBC3, TNFRSF12A, RPL28, GRN, IHO1, PLAC8, RPLP2, BAG5, PLA2G4C, H2AZ2, CD80, RPS27L, RPL22, GNG5, HLA-DRB1, KPNA7, OTUB2, RAB42, RGS13, PITHD1, C9orf78, SON, BIN2, LY75, TULP2, CIITA, APOE, SRRM1, YTHDF1, ALOXE3, CD74, MS4A6A, GYPC, PHB2, CST3, SQOR, SLC7A11, H3-3B, RUNX1, ITGB2, ARHGEF15, METAP2, MICB, UTP11, EXOC3L2, EIF5, C11orf58, OOEP, SNTB1, RPS27A, EIF4A1, FCGR2B, FCGR3A, SNRNP200, CLDN14, AMH, KPNA2, TMEM202, GUCY2C, EPB41L4A, ZNF705A, SMIM23, SQSTM1, FTH1, CCDC198, SRGN, DDX39A, GNGT1, MRFAP1L1, TAC3, FTL, PMEPA1, MRFAP1, LEFTY2, NFIA, SPP1, BOLL, NXF1, PALS1, H2AZ1, KLB, SESN2, H2BC15, CATSPERD, ATF4, ST6GALNAC1, RPLP1, SLC5A5, RPL27A, DMGDH, H4C8, PPP1R15A, KLRK1, CD28, LST1, SBDS, OXT, TINCR, RSL1D1, SNX31, PATL2, KDF1, RGS18, HERPUD1, REXO4, TRAF2, CD99, TPT1, ST6GALNAC2, TAS1R1, PFN1, CD38, MTMR2, GALNT6, DGUOK, RPS20, AIF1, TMPRSS12, SKAP1, PIN4, ZNF366, NGDN, BRMS1, RPL8, CCDC197, RPL37A, CFAP53, ITGAM, HSPA6, TIMP1, TENM3, TIMD4, ODC1, RAD21L1, MATN2, CD52, GALM, NFIX, TRIM72, ALOX5AP, RSRC2, ARF4, C1QA, MLIP, RPLP0, TREM2, PKD1L3, RPS3, LGALS1, PLCG2, HLA-DPA1, PNLDC1, FAM184B, CIRSR, ERBB3, RPL10, TBCC, LPAR5, CSF1R, TIMM44, MAP3K19, TRA2B, ATG101, ITIH2, ABI3BP, KCNG2, OTUD1, HES4, HSPD1, TRIM47, MSR1, SLC13A1, OIP5, TGM3, EIF5B, FAM194C, CMKLR2, S100B, RPL21, MT-ND2, NUP210L, EIF1, IFI44L, ANXA5, C3, LEKR1, RPL39, CCDC190, CEBPZ, MAGEF1, PLPP1, LILRB4, VAMP8, CLU, TPH2, DLEC1, RPS16, DDX43, BCL2L12, GTF2F2, EYA2, CCDC59, MAFB, C19orf38, TMIGD3, CENPL, CCDC88B, CPQ, RPS29, TMSB4X, ISG15, C16orf96, NPC2, STARD9, GLYAT, MOBP, CCL2, THOC6, ID1, BRD2, ILF2, CRTC2, OOSP4B, S100A11, FGF18, ADAMDEC1, EIF4ENIF1, ZNF20, RPL7A, VIM, DRAM1, RPL32, ANXA4, CCNL1, ZMAT3, NFE2L2, TXNIP, RASL12, FOXJ1, NLRP2B, AEN, GPR84, FRMPD1, NPM1, CD84, RPS13, SPATC1, C1QTNF7, RPS7, DDX46, LYN, DDX5, RCC1, RPS23, HSPA9, TESK2, TMA7, SLC6A20, SCN11A, GAL, IL12RB2, SEPHS2, PYGM, FMO1, PXDC1, RPS3A, TPTE2, CPM, CAPG, CLEC10A, RPL14, HLA-DRA, ITGB6, ERVMER34-1, TOMM40, CRYAB, H4C5, RPL6, RPL15, NCF1, ARHGDIB, TYROBP, CTSZ, TRIM59, LYZL6, RPL37, POLR2A, NID2, HDAC1, SELENOK, HEXIM1, TSSC4, B2M, GARIN2, EIF3D, C1QB, GPNMB, C1orf141, CCL3, LSG1, LGR5, SNAI1, CYP3A5, RPL12, COPB2, BAZ1B, RNF6, AQP8, FCER1G, SYCE3, RPL3, NUPR1, NR1D1, RFTN2, COXFA4L3, GSTM5, RPL7, IL34, RACK1, CLCN1, SLC22A2, LDHC, PLAC1, ACOT13, ATP1A4, KLRG2, COL1A1, KRT10, MAF1, RPS14, WWTR1, ABCA1, CD14, CELA1, TMC5, SULF2, RGL3, MYBL2, EEF1D, NIBAN1, CLEC7A, MGAM2, RPS15, EDA2R, IKZF3, THEMIS, TINAG, ARF1, MX1, CHI3L2, RPS19, NPC1L1, RPS2, SRSF3, TRABD2B, FAM20A, SRSF10, WFDC11, MCMDC2, CCDC83, MGP, RPS6KB2, HLA-C, VGF, LTBR, CDKN1A, CCDC38, IL5RA, MT2A, ANKHD1, RPL5, MEGF11, HMGN2, UBC, CEBPB, CD53, IL23R, ZIK1, HLA-DRB5, EEF1A1, CPED1, IQCF2, PLAAT3, HRK, KLHL20, CHERP, COL6A5, TFAM, VSX2, CGAS, NFE2L3, CDK2AP1, ISCU, IFI30, DERA, NACA, TMEM63A, BST2, NPR3, G6PC1, OAZ1, KHDC4, BHMT, PNN, TMEM225B, CREBRF, RPS6, ACTN3, PSMB8, RPL19, TNFRSF10B, MRC2, GM2A, CRYBG3, NOLC1, SNRPB, BHMT2, NOP56, RPS28, RPS9, YY1, MAJIN, H1-10, ALDOB, RPS12, SNRNP70, HNRNPM, C1QC, APOC1, HNF4A

Column: 12974_2025_3433_MOESM13_ESM.xlsx-S16-Unnamed_1
Genes (554): PEG10, CDKN2D, CHAC1, HSPA5, HLA-C, GPR63, TUBB4B, CALM1, HIPK4, OLFM1, CKB, DSCAML1, PPP1R14B, RPL15, SRP14, AP1S1, FSD1, PPM1E, PSAT1, XPOT, SLC4A7, RAN, SEMA4A, PPP1R14C, MAPK10, CARD19, SYT1, TAFA1, PRXL2A, HSPE1, TMEM158, SREBF2, C1QTNF7, EEF1AKMT4, FDFT1, LMO4, CCDC85A, SPTAN1, ROBO1, ARL6IP5, CNTNAP4, PDK1, NLN, CACNB2, GABRA1, PGAM1, RFNG, UNC13B, CEP128, LSS, CAMK1D, MARCKS, HSPA8, SLC3A2, NDN, PTTG1IP, UTRN, H3-3A, DYNC2LI1, UCHL1, RAPH1, FGF12, GALNT17, CST3, RPL37A, FHIT, STAT3, CLIC1, VDAC3, EGR1, TMEM35A, GPC1, CARS1, DTNA, IRF1, GSTP1, SLC29A1, ABLIM2, CDIN1, CALR, DMGDH, MAPK7, ADGRL2, XKR6, HMGCR, ZMYND8, PTPRF, ABI2, RALYL, B2M, DOCK9, HRAS, CEP112, GULP1, BHMT, SNCA, LIN7A, MYRFL, BMPR1A, HTR2C, SOCS3, FOS, SS18L2, NSMF, SCX, CDH13, TIAM2, C1QTNF4, VCAN, KDM4C, TMEM132B, SPATA13, YARS1, B3GNT2, CPE, GPHN, ACTB, KHDRBS3, KAT6A, NAV2, SLC17A6, CAMK2N1, DNAJA1, JPT1, RTN1, THY1, CCNH, REXO4, CBLB, GPR176, TUBB2B, TRERF1, ZFAND3, STMN2, FDPS, ATP5F1B, GNG2, SQLE, PNPLA3, POP1, BEX1, RASGEF1B, TUBA1B, ROBO2, MXD1, TMEM108, ZNF438, MAN1C1, TMSB4X, CCDC38, MTHFD2, LPCAT4, PCSK1N, PEBP1, RABAC1, COL14A1, ATP6V0C, DPYD, IGSF3, PAK6, INSIG2, TUBB4A, ARL13B, TUBB3, C1RL, PRKAG2, ITM2C, IDI1, APLP1, B4GALNT4, ERC1, TEX53, ARHGEF3, PHGDH, FARP1, PLXNA1, SMPD3, BRCA1, CSMD2, MYT1L, RPL10, MGAM2, SLF1, DHCR24, FAM184B, STXBP4, POU2F2, SNCB, SRGAP3, GNAI1, FGF1, UNC5C, JUNB, TUBB2A, RAPGEF4, PALM2AKAP2, AMMECR1, GSTK1, CIITA, BBS9, IARS1, ZNF521, TMEM14A, CAPS2, METAP2, PFKFB4, CHN1, PDE1A, FASN, SYT16, GRIA3, HYCC1, PRDX1, SLC29A2, PLET1, TMSB10, MACROD2, FAAH2, SGK1, ZNF730, ADCYAP1, MAP1B, SLIT2, BNIP3, MANF, TLL1, CCDC184, ERC2, TPTE2, TPI1, HK2, OSBPL6, TRIM7, RASA1, TEX48, DOCK3, SLF2, LNPK, GNAS, CDH9, VAT1L, ARL4C, NIBAN1, PITPNC1, AP2S1, PTPRR, INA, OR2H2, MT-ND2, EBP, PAFAH1B3, UBB, RTN4, MAJIN, VIM, CDKL1, MSMO1, MLLT11, VSNL1, CREB5, BASP1, NDUFB8, PTMA, ACAT2, PIGB, FNIP1, FABP5, PPP1R1A, LRRC3B, RAB3C, SKAP1, LIMA1, MGST3, CSTB, NCAM1, AEBP2, MIF, CYP51A1, EPS8, ATP1B1, ZNF804A, CC2D2A, HCFC1R1, MAN1A1, HSD11B1L, PTCHD4, GRIA1, SLC7A3, IL6ST, ATP5MC3, HDAC9, LSM11, TUBB, YWHAH, CNTN1, HSP90AB1, CAMKV, RAB4A, GPI, TMOD2, TRHR, TSPAN1, ITIH2, GFAP, GAP43, OGT, SEPTIN4, RFK, AP2M1, TXN, PGP, ASIC2, HES6, PARP2, SESN2, KATNAL1, ATP6AP1, DDX5, BBC3, GGA2, CABIN1, TMEM164, RNASEK, AMOT, PON2, KCNQ1, TKT, ELAVL4, SCD, RTL9, CALM3, GUCY1B1, GCSH, CELSR2, OSBPL5, DBI, SFXN5, IRF9, ATP6AP2, CDON, ARGLU1, ADH5, SLCO1B1, PDE5A, CHL1, ATP6V1F, FOCAD, PKIB, CD302, MSRB2, INPP4B, TXNIP, KLK10, TMX4, CDC42, AP3S1, PGM2L1, DYNLL1, RAP2A, N4BP2L2, ASAH1, TTLL5, B3GLCT, HNRNPA2B1, SERPINI1, ATP2B1, CEBPZ, SKAP2, SLC7A11, AAK1, DDIT3, NEFL, GLIPR1L1, GLRA3, NSG1, PSD3, PLPPR3, CEP290, CD81, PKM, DPYSL3, SH3PXD2B, STARD4, KLF7, PROS1, GRM1, ARID5B, RCN2, GAPDH, LY6H, SMIM10L2A, MGAM, LHX2, AKAP12, NEFM, CALY, OLFM3, TRPM3, LY75, TRIM44, IDH1, WSB1, TTLL7, PSRC1, ASXL3, IGFBP2, BCKDHB, CALB2, RUNX2, SC5D, TUBA1A, PGK1, HAP1, CNGB1, LDHA, RAB3B, ABRACL, CALM2, EVA1C, ENO1, GNG8, SMYD3, ASB14, LPP, SH3BGRL3, HMGB1, CHRNE, MVK, TSPAN17, ACACA, SLC25A6, TYW1, NKAIN1, FUT9, EMX2, CD99, GADD45A, COXFA4, WIPF2, SMTNL1, HNRNPH2, TMTC2, ZNF483, DIO3, PCMT1, MARCKSL1, CACNA2D1, ERO1A, EPHA4, KIAA0408, TMEM135, CEBPB, RXFP1, VASH1, TRH, LURAP1L, MAP2, CTTNBP2, COMMD8, CTNNA2, ARPC5, ZNF804B, TTC19, VPS9D1, IFITM3, PGRMC1, RASSF7, CBX3, ACTG1, MUC4, HMGCS1, LDLR, PTPRK, MYL6, SCN9A, CASD1, IER2, GNAI2, RIN2, TRIB3, ERG28, SCN2A, RPRM, EIF2S2, FLRT3, STMN1, TOX, MTERF1, EME2, HSP90AA1, PAG1, WARS1, SYT7, TRIOBP, CPQ, RSU1, GRB14, MVD, KISS1R, BHMT2, DGKG, ADAMTS18, CLEC5A, KIAA0319, YWHAG, PNMA2, CMAS, MAML2, FLOT1, PTTG1, CFL1, NRXN1, CHD3, PLAC1, TAC4, NEDD4, MDGA2, NUP210L, ARPC3, ENO2, DST, DPYSL2, GDAP1, BEAN1, SANBR, JMJD1C, NCAM2, KIFAP3, ZNF462, ATRNL1, IGDCC4, CACNA1E, COL11A1, AHI1, SEC61G, VPS13A, MYO16, ASIP, NRN1, PTPN21, GNG3, RAC3, ZFHX4, PARD6G, A1CF, TENM1, FADS2, KCND2, ATP1B3, NELL2, PPP2R2B, INSIG1, NME2, SELENOW

Column: 12974_2025_3433_MOESM13_ESM.xlsx-S17-Unnamed_1
Genes (820): HOOK1, MAN2B1, AP3M2, STK33, AOAH, IRAG2, PLCL2, RBKS, HCFC1, DUSP4, R3HCC1L, CLIC5, MARCKSL1, ZRANB2, EFCAB13, FBXO9, CFAP221, SIAE, PCDHA1, RNF213, PER1, RPS21, CFAP44, PREPL, KYAT1, TMSB4X, HES4, VCL, DEGS2, TRRAP, RAPH1, RPL37, MRPL1, RBM5, EIF3L, SLC24A1, BMAL2, FAM81B, ARFGEF1, AMD1, TFRC, PTPN5, LUC7L3, NEO1, MT-CO1, RAB9B, SLC7A6OS, KLHL29, TUBB3, COL28A1, SLC16A3, ZFP91, TRAF3IP2, HES6, PTPRB, LRP2, TAX1BP1, SON, FBXO25, RAD54L, SDK1, HIPK4, ZNF8, AIFM1, SLIT3, CELF4, PRKAA2, SRP68, CEP290, NPTXR, RUNX1, NUDCD3, PDHX, MED27, UBXN7, NELL1, TIMM44, DLAT, SEMA4F, CACNA1D, RPTOR, ADAM21, NME6, CEP76, PLEKHA6, IAPP, PTPRT, PACSIN1, SMOC1, IGFL4, NRIP3, PCDH11Y, KCTD20, ACTG1, VSNL1, TYW1, PSMD14, ARHGAP20, CDH23, GABPB2, DUSP16, CATSPERT, MYCBP, COL23A1, DPP4, CCDC47, TOMM7, XPO4, EYA1, LPCAT4, RIMS1, SYCP2L, SUSD4, LAMA2, UCKL1, KCNQ3, SLC16A8, PACSIN2, PCDH12, OMD, MAMDC2, FAXDC2, HTR2B, NFASC, ZNF571, MTHFD1L, SLC38A6, SLC1A1, ZHX3, STK32B, DLGAP2, SYCP2, TXNDC12, KLHL10, LMNTD1, ARHGAP39, DOCK2, PDXDC1, PCSK2, BTBD3, AGBL4, MINK1, APOBEC4, BRCA1, SUPT5H, FAM227B, DOCK3, BICDL1, LECT2, BORCS5, IGF2BP1, ME1, MTERF4, SYNPO2, TTC8, TMEM131, CEMIP, TMEM220, PRPF6, MRPL33, SGK2, TRPM2, SLC6A11, TMEM184C, GMDS, NSF, MYO15A, LCA5L, PET100, MXD1, CAMK1G, XRRA1, PTPRZ1, CHRNE, RIGI, SLC27A2, TEX14, SNX32, STRADA, PILRB, PI4KA, HMGCLL1, CD55, GNE, TGFB1, SPARCL1, PPIP5K1, SLC24A2, FARP2, RPL37A, RASGEF1A, KDELR3, NBEA, CCDC30, NMT1, WDR43, ZDBF2, CD302, GABRA3, AATF, EEF1AKMT4, SLC38A9, DNAH7, PTPRN2, GRM7, HPRT1, ABCB1, CFAP251, CCDC198, TBC1D22B, NPEPPS, SMC6, ALK, AHI1, SH2D7, ACSM6, DNAJC10, ZNF331, KCNN3, SAMD3, ME3, NFIB, NRL, PRC1, ZDHHC11, CAPN12, PIK3CD, TARS1, FBXO36, CCDC18, CPEB2, PLXNA2, TSHR, GLT1D1, WDSUB1, PRR14L, METTL6, OVCH1, NCBP1, MTFR1, BCAR3, CCDC150, SYNPO2L, PHC1, GSG1, SNRNP27, LRRC39, ITGBL1, WDR73, LRSAM1, PDE3B, SYNC, PPIL2, ALCAM, RANBP17, ESRRA, TNR, CFAP70, CHD5, TMEM268, ACAP1, RTKN2, LEFTY1, SPTBN4, KCNB2, ANO10, EPHB1, FBXL13, HIP1R, ZNF26, ELOVL4, PCSK1, PAPPA, UCP1, GLIPR1, BTBD2, HACL1, GRIK4, SLC27A1, FBXO22, BHMT2, MIER3, KCNB1, PRKAG1, VPS13C, BAIAP2L2, CCAR2, B3GNT5, CCDC39, COL5A3, TMPRSS9, SFXN3, PNO1, ONECUT1, PLBD2, SCML2, CDHR2, STMN2, WDR36, PGLYRP1, PEG10, NMT2, SLC51A, TMOD3, NEK10, ANGPT2, NRG1, SMTNL1, UNC5B, PRKCB, SLC22A4, PID1, ZNF546, SGMS1, SUSD1, TRHR, FAIM, ERBB4, TNK1, TRIM23, ICA1L, WDTC1, SIL1, CACNA1B, DMGDH, C3orf49, AJAP1, CROCC, ANKRD52, KCNMA1, XPR1, SVEP1, LARS2, MT-CO2, NRXN3, NRG4, SPDYE3, TUBGCP2, HOOK2, MEIOC, AAK1, CCDC93, TUBB2B, ZDHHC24, MECP2, EIF2S2, FSTL4, PSAT1, SUSD6, FAM90A1, PTMA, CCL2, COL26A1, RCC1L, SLC35F4, XKR6, L3MBTL1, KSR2, CHST7, FAM234A, EMX2, ZDHHC21, ZNF433, SNX10, ANK1, TTC13, PDE5A, IL7, SLC60A2, STRADB, RPS6KA6, LARS1, SAMD12, ALDH5A1, CATSPER2, DDX18, GPR82, PDE4C, CNOT1, SLC35A3, FPR3, PACS1, KIAA2012, ZNF101, KY, RPS15, NAPB, EML6, SLC24A5, KCNT2, ZNF704, MYO3B, ANKRD36B, CALM2, KLHDC4, NOPCHAP1, IL3RA, PLN, CAV3, ATP2A1, CCDC196, MTHFD2, RBFOX3, SPDYE2, PKD1L1, POR, ASTN1, TVP23A, GABRG2, DNHD1, SAMD5, NARS1, IPO7, UQCC5, CRLF3, BMAL1, DPYSL2, CABP4, MT-ND4L, CNNM2, TUBA1A, CACNA2D2, PTCHD4, PA2G4, LPAR1, PATJ, LRFN5, THOC5, BDNF, SOX10, GOLGA2, TM9SF1, IFT54, KHDC1, KCNH8, ENO4, IQSEC1, TMEM200A, ECD, CAB39L, ZBTB7C, FOS, SCUBE2, CASP8, SMURF1, PODXL, CCDC122, ACTB, TTC12, SLCO1B1, IFT46, PIGB, STMN1, ZNF37A, SLC4A10, PTPN21, LRRTM4, TMEM161B, MT-ATP6, ASTN2, STPG2, LRP2BP, PCNX2, MAK, HS6ST3, XPOT, PRKCE, TDG, MTUS2, RHBDL2, TBC1D30, FAM217A, HS6ST2, PET117, MAPK8IP3, SCRN1, MT-CYB, SFMBT2, LRRFIP1, LHX1, ARL17A, POLG2, MUS81, MUSK, ZNF432, CFAP47, RPF1, TSNAXIP1, CCDC175, SERHL2, RAB40A, PTK7, RASGRP1, PALM2AKAP2, RPS27, TMPRSS11D, SH3RF3, CEACAM1, ANK3, NRG3, RAB11FIP4, UBE2QL1, ANKRD49, NMNAT3, TLE4, CACNA1C, UBE3A, TTC23L, HNRNPUL2, ATP8B2, ACSL6, GCFC2, KLHL4, TMEM266, KDM2A, CCDC192, STK10, GJA9, DYNC1I2, CPEB4, ZP3, HIVEP1, ADAM23, ST3GAL2, EGR1, LRRTM1, ASIP, SKIC3, STAG3, DARS2, CYSTM1, SLFNL1, PLXNA4, IL1RAPL1, WNT8A, NR4A1, DHX15, ERAP1, VWC2, INKA2, MID2, UBE2E2, SLC35F5, QTRT2, H3-3B, GABBR2, DRC2, KANSL1L, C1QTNF7, ZNF397, MPV17L, RNF32, ZNF124, RPL38, FUT2, HERC3, POLE2, NEMP2, EIF4E3, OTUD4, SAT2, BCKDHB, MOK, REDIC1, SRBD1, SMYD4, ABCG4, VWA5B1, RPS29, AKT3, SLC24A3, IQCH, GALNT11, ABLIM3, TM6SF1, TRIM56, NUP188, GRIK2, STON2, SCD, GOLGA8A, CLEC20A, SHC4, NMRAL1, PDZD8, B2M, RAB11A, EPB41, SLC5A4, TP73, PRR12, NECAB1, GPATCH4, MLLT3, FAM114A2, TTLL4, TYW5, TMEM108, FTSJ3, NRBP1, CPLX2, SLCO1A2, ASPHD1, POLR1C, MYRFL, EIF2B1, CCDC38, HHIP, SPATA31H1, SLC9A7, CC2D1B, ATP1A3, SDC3, LRRC4C, CRTC2, EPRS1, VAT1, NOL4L, DNAJC6, TCHP, TTN, AGAP1, RPL39, CDC42SE1, PPP2R5D, KCTD16, NCKIPSD, POLQ, TFR2, FAM237B, POMZP3, ZNF345, PPP6R2, ATP6V0A1, SH3BP5, AMZ1, COL6A1, TOMM34, DCAF10, MROH1, GLIPR1L1, TRA2B, SLC35D1, H3-3A, STXBP1, ATP8B1, GPI, BTBD18, RHOF, ATXN2L, ATPAF2, DNM1, EDDM13, GPR34, CKMT2, ACTN1, NUP210L, DAO, BSN, TENM4, GCNT1, TUBE1, SEMA6D, NEBL, MAMLD1, CCDC191, SCIMP, PGP, CWF19L2, NOS1, HIVEP3, PKD2L2, DNAH14, SH3PXD2A, SPDYE1, ZNF420, ACO1, PCDH17, INSL6, SPATA21, ZSCAN30, APBB2, SHOC1, GALNT2, PPM1M, TMEM120B, MARCKS, LDLRAD4, CCBE1, DLGAP1, TMEM63C, ZPBP, NEK11, PLPP4, ESR1, SRRM5, HSPA4L, OR2AG1, MT-ND4, NDST4, TCF4, ROBO1, NNAT, PHLPP2, CDKL5, TMEM164, TAPT1, PGM3, PCSK1N, PLS1, PLEKHB1, FILIP1L, NRP1, PGAP2, EXT2, LMF1, IQANK1, AP2A2, WASHC4, ZNF140, BAIAP2L1, PALLD, ARNT2, PFKFB4, DGKD, DRG1, CSMD3, PDE6D, TACC2, RADX, FGF1, ECPAS, TMEM168, RASGRF2, CST3, SLC36A4, FAT1, IPO9, PRPF38A, ZFHX3, ZNF544, ERGIC1, ZNF551, CNMD, SST, COL4A3, FOXO1, PDE10A, MFSD8, ANKRD6, CERS4, LIPE, NPTX1, NFE2L1, UBXN2B, KDM3A, BANK1, FABP7, GPSM2, PLET1, ANGPTL2, SPEF2, EXD3, PARP2, TP53TG5, CKB, TMEM245, PPL, PABPC1L, KCNJ13, PNISR, ABCF1, SRCIN1, S100B, FCHSD1, ZNF197, GALNT18, TSGA10, PTPRN, TRAPPC9, MEIS2, FN1, SLC3A1, COPG2, MCF2L, ABLIM1, DDX1, WRN, PTPRJ, SNED1, DCTN4, SLC35F3, ZC3H12B, DNMBP, NLGN1, EPB41L1, PCDHA10, SLC7A11, CFAP92, P2RY14, MT-CO3, CFAP91, AMMECR1, DRC3, RERG, KIF6, MICALL2, ZNF791, CMTR1, EFR3B, SYTL3, RBP2, SFTPD, MTMR7, GRIN2D, NOP58, CC2D2A, HACD4, MNS1, SPDYE6
